Paper: PMC12232752
Source: Rummagene, which extracts columns of genes from supplementary tables. Genes are given as human symbols even where the study used another organism, and not in the table's order.

Column: 12987_2025_680_MOESM2_ESM.docx-2-GADPH
Genes (11): APOE, JAM3, LRP1, CLDN3, CLDN9, MCAM, AQP10, CDH5, KRT19, MFSD2A, CLDN25

Column: 12987_2025_680_MOESM2_ESM.docx-2-B2M
Genes (9): CLDN14, TJP1, LRP8, WWC2, PECAM1, CLDN4, AQP11, MUC20, CLDN19

Column: 12987_2025_680_MOESM2_ESM.docx-5-Fold-change; 12987_2025_680_MOESM2_ESM.docx-6-Fold-change
Genes (48): PECAM1, CLDN1, CLDN14, VIM, ABCC5, CLDN20, CLDN24, SLC29A1, LRP1, JAM2, CLDN15, ABCC4, TF, OCLN, ABCC3, CLDN7, LSR, CLDN4, MFSD2A, VWF, ABCC2, LRP8, ACTB, AGER, CLDN5, CLDN22, MARVELD2, JAM3, B2M, CDH5, FN1, SLC2A1, SLC16A1, APOE, KRT8, AQP3, SLC16A2, CLDN6, CLDN11, CLDN16, AQP11, CTNNB1, ABCB1, CLDN3, GAPDH, WWC2, ABCC1, SLC7A1
